Gene lists read by software from the paper's tables and supplementary files (Rummagene). Names were converted to human gene symbols, whatever the organism studied; row order is not kept.

Genes (20): YY1AP1, DNMT3A, EZH2, EHMT1, KDM6A, KMT2A, KDM1A, MECP2, SETD1A, KDM6B, KANSL1, ADNP, KAT8, EP300, CHD2, CHD6, SETD2, YY1, PHF8, KDM3B
Column: KAUP_20_2250217.nxml--Gene
Caption: characterized with tall stature, mild to severe ID, and a characteristic facial appearance [38] (**Table 1**)  Chromatinopathy causing genes associated with altered autophagy regulation and the respective clinical phenotypesHistone modifiersEZH2SETD2KAT8KANSL1KDM6AKDM6BPHF8SETD1AKMT2AKDM3BEHMT1KDM1ADNA methyltransferasesDNMT3AMECP2Chromatin remodelersCHD6CHD2Transcription factorsADNPYY1YY1AP1Cytoplasmic protein modifiersEP300

Paper: PMC10761153
